Source: Rummagene, which extracts columns of genes from supplementary tables. Genes are given as human symbols even where the study used another organism, and not in the table's order.

Genes (21): BABAM1, BNC2, BRCA1, BRCA2, CASP8, CERS6, CHEK2, CXCL12, CXCR4, HOXD1, HOXD3, IRS1, MLH1, MSH2, MSH6, PLEKHM1, RAD51, RAD51C, SKAP1, TIPARP, TP53
Column: v1.xml-Table_5-Variable

Paper: PMC4745128
